Paper: PMC5828225
Gene lists read by software from the paper's tables and supplementary files (Rummagene). Names were converted to human gene symbols, whatever the organism studied; row order is not kept.

Column: oncotarget-09-10343.nxml--A
Caption: miRNA is mainly carried out by silencing the expression of their target genes. Table **4**  list of mRNA differentially regulated between FA and FTC, which are targets of miRNA differentially regulated between FA and FTCHBEGFSTEAP2CAPZA2CLMNCLUVLDLRNLNEI24PDIA5HDAC2SHPRHNR3C1SLC1A1KIAA1274ADH5PLDNPACSIN2PTX3NR2F2NCOA1ZNF626KHDRBS2NFYBHNMTCLDN8ABI3BPMLL3PSMA1
Genes (25): CLIC4, CA5B, CYP20A1, LPP, JAK2, CXCL12, BAALC, H3-3B, AP1S2, FEZ1, CD34, CRIM1, TSPAN8, TSPAN12, GAB1, EBF3, EPHA3, BCLAF1, ANTXR1, MYCT1, TNFRSF11B, KCTD12, EPAS1, POPDC1, LHFPL6

Column: oncotarget-09-10343.nxml--B
Genes (24): PAPOLG, SLC14A1, CALCRL, SEC23A, SSR1, PRKCA, DICER1, SEMA3D, PAPSS2, FMO2, SMAD9, PRKX, FGD4, TMEM47, KL, ZNF37A, RARRES1, PTPRB, BTN3A3, PRKD3, C1orf52, ENPEP, STARD13, QKI

Column: oncotarget-09-10343.nxml--Unnamed_2
Genes (28): RPS6KA5, MYO10, NAP1L5, PKIA, LATS2, SSH1, GULP1, SYNPO2, NBN, OSBPL9, PELI1, ATP6V1E1, GNG2, NFATC3, POGZ, KLF13, MAN1A1, PPP1R12B, ZCCHC10, STIM2, ITGAX, PDE7A, PTP4A2, CBX7, PCDH18, BIN2, CDH11, CLYBL

Column: oncotarget-09-10343.nxml--Unnamed_3
Genes (28): NLN, PSMA1, NFYB, PDIA5, SHPRH, HDAC2, PALD1, VLDLR, ABI3BP, NR3C1, HBEGF, BLOC1S6, ZNF626, KMT2C, PACSIN2, KHDRBS2, NR2F2, CAPZA2, SLC1A1, NCOA1, ADH5, STEAP2, EI24, HNMT, CLU, CLDN8, CLMN, PTX3
